Source: Rummagene, which extracts columns of genes from supplementary tables. Genes are given as human symbols even where the study used another organism, and not in the table's order.

Genes (34): ACAT1, ACLY, BDH1, CS, FASN, FH, G6PD, GLS, GLUD2, GPI, HK1, HMGCL, HMGCS1, HMGCS2, IDH1, LDHA, LDHB, MPC1, MPC2, OGDH, PDHA1, PDK1, PGD, PGLS, PHGDH, PKM, PSAT1, SDHA, SLC1A5, SLC25A11, SLC25A12, SLC25A22, SLC2A1, SLC7A5
Column: 12967_2019_1936_MOESM2_ESM.xlsx-Foglio1-Gene_ID; 12967_2019_1936_MOESM3_ESM.xlsx-Foglio1-Gene_ID
Caption: Additional file 2. List of observed genes in the epithelial portions involved in the metabolism. The fold change values comparing NBE and tumor portions are reported

Genes (144): AAMP, ABI3BP, ABLIM1, ACADVL, ACTA2, ADAM9, ANKRD17, APLP2, AQP1, ARID1B, ARID4B, ASAP3, AUTS2, BIRC2, C1QC, CAD, CANX, CAPN2, CAST, CAV1, CDC27, CDH5, CDK14, CLNS1A, COL1A1, COL3A1, COL4A2, COMMD3-BMI1, COX4I1, CUX1, CYBRD1, DBNDD2, DDX17, DNAJC14, DYSF, ECPAS, EIF4B, EIF4G3, FAM32A, FLNA, GATC, GCC2, GIMAP4, GNA12, GOLGB1, HIPK3, HNRNPK, HP1BP3, HSPG2, IARS1, IFITM2, IGF2, IPO7, IRF6, ITGB5, ITM2B, JADE1, JAG1, JMJD1C, KHDC4, KHNYN, KIAA1217, KLF6, LAMC2, LARP1, LARS1, LDB1, LRBA, LRRFIP1, MAML1, MARK2, MBD6, MCM7, MDM4, MLH1, MTREX, MXRA5, MYO6, NFE2L1, NFE2L2, NIN, NKTR, NLRP1, NOTCH2, NRIP1, NRP1, NUMA1, PACSIN2, PASK, PCM1, PDLIM5, PDXDC1, PER2, PGD, PHF2, POLR2C, PRR14L, PTGFRN, PTMS, PTPN18, PUM1, PUM3, QNG1, RAP1A, RHOA, RHOBTB1, RUFY1, SDF2, SEC31A, SESN3, SF3B2, SH3D19, SIN3B, SKIC2, SLC2A3, SLC31A1, SLFN5, SMURF1, SQSTM1, SRRM1, SS18, SSR2, STAT2, SUGP2, SWAP70, SYNPO, TCF20, THUMPD1, TM9SF2, TPM1, TRAK1, TTC14, TTC3, TTYH3, TUG1, UHMK1, UQCC2, WBP2, YLPM1, ZNF117, ZNF217, ZNF644, ZNF664, ZNF84
Column: 12967_2019_1936_MOESM1_ESM.xlsx-Foglio1-DEG_SNBEvsSEIF
Caption: The complete list of DEGs derived from these comparisons are listed in Additional file **1**  Additional file 1. Complete list of DEGs derived from all the comparisons: S-NBE versus S-EIF, S-NBE versus S-IBC and S-NBE versus S-EIF

Genes (273): ACADVL, ACTN1, AKAP8, AMBRA1, AMPD3, ANKRD17, ANKRD52, ANO1, AQP1, AQR, ARFGAP1, ARHGAP25, ARPC1B, ATF6B, ATP13A2, ATP1A1, ATPSCKMT, ATXN1L, BAG6, BCL9L, BGN, BLTP2, BRD3, BSG, BUB3, C1QC, CACUL1, CALU, CANX, CARS1, CASK, CASP2, CCNF, CCNT2, CDH1, CDKN1A, CENPO, CGNL1, CHD2, CHI3L1, CIB1, CNN2, COL1A1, COL3A1, COL4A2, COL8A1, COPZ1, CREBRF, CRMP1, CRYBG3, CTSZ, DCAF11, DDB1, DDX17, DHRSX, DIAPH1, DIP2B, DIS3L2, DLG5, DOCK8, DUSP3, DUSP4, DYSF, ECPAS, EDNRA, EIF3H, EIF4EBP2, EIF4H, EMILIN1, ENAH, ENC1, ERC1, ERLIN2, FAM168A, FAM193B, FBLIM1, FBN1, FBXL20, FLNA, FYTTD1, GALNT7, GLIS3, GPR107, GTF3C1, HADHA, HDAC7, HDLBP, HERC1, HIF1A, HIPK1, HIPK3, HIVEP3, HLA-C, HMGCR, HSPG2, ICE1, IFIH1, IGF2, INPPL1, INTS1, IRF1, ITGA1, ITGB2, ITM2B, ITPR2, IVNS1ABP, JADE2, JMJD1C, KCNAB2, KCTD10, KDM5C, KDR, KHDC4, KIAA1217, KLF6, KMT5B, LAPTM5, LARP1, LGMN, LIX1L, LMNB2, LONP2, LRRFIP1, LRRN2, LTB4R, LYZ, MACF1, MAN1A2, MAP3K11, MAP4K3, MAT2A, MCM3AP, MDC1, MED14, MICAL2, MIDN, MINDY3, MLLT6, MOB3C, MTA2, MXRA5, NABP1, NBEAL2, NFE2L1, NGLY1, NID1, NNT, NOL4L, NONO, NOTCH2, NR2C1, NR2C2, NR2F2, NUP98, NXF1, OGT, OLFM2, PAPLN, PAPOLG, PDLIM1, PDZD2, PEX11B, PGGHG, PHC3, PIP4K2B, PKN2, PNISR, POSTN, PPFIBP1, PPM1A, PPP1R13L, PPP1R18, PPP3R1, PRKD2, PTPN18, PTPN23, R3HCC1, RABGAP1, RAC2, RAD54L2, RASSF3, RESF1, RFX5, RGL2, RIGI, RNF144A, RPS23, RPS6KA2, SARAF, SART1, SATB1, SBNO1, SCAF8, SCYL2, SDK2, SEC31A, SELL, SERINC1, SETX, SF3B1, SGTA, SIN3B, SKP1, SLAMF8, SLC25A12, SLC38A10, SLC39A13, SMG7, SNX9, SOS2, SPRY1, SRGAP1, SRP72, SRSF1, SSH1, STAT2, STAT6, STYXL1, SUB1, SYTL2, TAB1, TAP2, TAT, TBC1D2B, TBC1D9, TBCK, THBS4, THRAP3, TIAM1, TMBIM1, TMEM107, TMEM214, TNFRSF1A, TNPO2, TPM4, TRAK1, TRIM26, TRIM66, TRIO, TRPC4AP, TRRAP, TSPOAP1, TTC3, TUBA4A, TUBGCP6, TXN2, UBQLN1, UBR2, UNK, URB1, USP11, USP47, UVRAG, VCAN, VPS52, WIPI2, XPO1, YKT6, YLPM1, ZC3H13, ZC3H18, ZFYVE21, ZKSCAN8, ZMYM4, ZNF142, ZNF281, ZNF385D, ZNF526, ZNF532, ZNF91, ZNFX1, ZXDC, ZZEF1
Column: 12967_2019_1936_MOESM1_ESM.xlsx-Foglio1-DEG_SNBEvsSIBC

Genes (70): AKR7L, AMPD3, BCL2L2-PABPN1, CDK14, CENPC, CENPO, CFLAR, CLU, COL8A1, COX4I1, CRMP1, CS, CTSZ, DISC1, ECPAS, EFEMP1, EIF4B, ENG, EXT1, FYTTD1, HIVEP3, HSP90AA1, HSPD1, INTS1, MAF, MDC1, MEGF8, MINDY3, MLLT6, MTA2, NBL1, NFE2L1, NFIA, NOP2, NOTCH2, NOX4, NPHS1, NPM1, PAK1, PAPLN, PPM1A, PRKD2, PROSER1, PSIP1, PTPN23, PUM1, R3HCC1, RAPH1, RER1, RHOB, RPL34, SART1, SDK2, SLC31A1, SLC7A5, SRGAP1, SSH1, SSR2, SYVN1, TCF12, TMED9, TNIK, TNS2, TRIM22, TRIM26, TRIM66, TRIO, TUBGCP6, UVRAG, VPS37B
Column: 12967_2019_1936_MOESM1_ESM.xlsx-Foglio1-DEG_SIBCvsSEIF

Paper: PMC6547528
